Paper: PMC11460444
Source: Rummagene, which extracts columns of genes from supplementary tables. Genes are given as human symbols even where the study used another organism, and not in the table's order.

Column: main.nxml-Table_1-Gene
Genes (9): CA2 CCL26 FAS FLG IL13RA1 IL13RA2 IL4R KRT1 RPL38

Column: mmc4.xlsx-synergies-HGNC_SYMBOL; mmc4.xlsx-synergies-ENSEMBL_ID
Genes (12): ACTA2 CLDN11 CSF2 FAM180A IL24 ISLR NRN1 PLPPR4 TMEM176A TMEM176B TSPAN11 ZP4
